Paper: PMC10362547
Source: Rummagene, which extracts columns of genes from supplementary tables. Genes are given as human symbols even where the study used another organism, and not in the table's order.

Column: BLOODA_ADV-2022-008284-mmc1.pdf-0-gene
Caption: Supplemental Tables and Figures
Genes (8): BPGM, LDHB, LDHA, PGM2, GLO1, ADH5, PCK2, PFKFB2
